Gene lists read by software from the paper's tables and supplementary files (Rummagene). Names were converted to human gene symbols, whatever the organism studied; row order is not kept.

Genes (179): TELO2 TMEM150B NLRP6 MYH3 XYLT2 NCOR2 ULK4 TENM4 OSGIN1 MRPS27 MYO18B BCL9 GARNL3 SREBF1 LDHB DECR2 PRDM16 CACNA1G CDC42 DIS3L2 NFIC ADGRA1 EHMT2 RNF187 GMCL1 CARD11 SPMIP2 APH1A PODN MAST1 WDR88 PCSK6 RAB20 RASSF6 PRDM13 CARS1 CEP112 TPP2 UCK2 NACA2 TRAPPC9 GATA4 MALL HERPUD2 DCUN1D1 CYP7B1 ENDOD1 RXRA XPO7 RTP5 DDN TSPEAR STEAP3 TAFA1 ZNF469 GLI3 ITPKB CDK5RAP2 RDX OR5I1 NEIL3 TUB ZNHIT6 HSPG2 NRXN1 RPH3AL DCC SAP30L CBFA2T3 RBFOX1 SCMH1 GRID2IP PTPRS ELAVL4 ARPP21 RWDD3 NUP85 STK25 PRDM1 IL23R NXN MACF1 FZD9 ANKRD6 HS3ST2 TAF4 PTCHD4 ADAMTS2 EXD3 ZMIZ1 ZC3HC1 CPNE2 EVPLL BAHCC1 CARMIL3 MLXIP GOSR2 RAI14 GLI2 DAB2 CCSER2 BCO2 PARD3 PTPN23 TC2N TTC38 BCL11B TMEM38B KIRREL2 NUP54 PLPP2 SH3RF3 TSHR ARK2C HPCAL1 SERPINB7 CISH CYRIB SLC3A2 OXR1 NHP2 CLDN7 DHDH GALNS ZNF562 GNS KHDRBS3 PPP1R13B FCHSD1 PLXNB1 CUL1 CHD1 ERG MAP3K3 PTPRN2 GRK4 SLC35B1 MAPT ZHX2 TGFB2 KSR2 POLR2H NANOS1 FBXO31 MATK C11orf42 ALOX15B SCP2 PNMA8A CLN3 NGF NOVA2 MFN2 KCNIP2 FAM184A IHH KLF7 SQOR APBB2 CEP43 DEFA6 COL23A1 FGF4 SERPINA6 LHX2 MBOAT1 ZNF521 CIMIP2C PPP5C RGS12 VPS53 HDAC4 GRAMD2A HIGD1C ZNF219 WDR33 CAMKK2 GNG7 HOMEZ
Column: 41398_2024_3094_MOESM1_ESM.xlsx-Suppl_Table_2-Unnamed_10

Genes (198): BACH2 MAPT RGS12 RXRA ZMIZ1 ZNF521 SCD HS3ST2 NEK2 PPP5C TRAPPC9 DCUN1D1 TMEM150B SLC44A3 DEFA6 ZNF469 XYLT2 BCL11B STIP1 DHDH GRK4 NLRP6 NFIC WDR33 DCC MYH3 NOVA2 ADAMTS2 KHDRBS3 CISH RWDD3 RAB20 GALNS VPS53 CYP7B1 ZNF778 GLI2 CEP112 RAI14 LHX2 CARD11 CIMIP2C NXN DIS3L2 CUL1 GMCL1 POLR2H TSHR CPNE2 ITPKB GNG7 NANOS1 APH1A ALOX15B EXD3 TMEM38B MRPS27 HPCAL1 PRDM13 PCSK6 RPH3AL ADGRA1 TGFB2 GAREM2 NRXN1 GLI3 SREBF1 CARMIL3 HDAC4 TELO2 IHH HHIPL1 TAFA5 STRIP1 ZNHIT6 SAP30L HIGD1C STEAP3 GNS BCL9 PTCHD4 ME3 MACF1 WDR88 MALL CLDN7 KIRREL2 ZNF562 NTRK3 CACNA1G ERG TAF4 ARK2C GRAMD2A UCK2 NXF1 PODN NGF SPMIP2 SYNPO HSPG2 SNAP23 OR5T1 PSME3 CDH22 ZHX2 NUP85 QSOX2 RERE SCMH1 CLN3 PNMA8A IL23R ZNF219 PTPRN2 TSPEAR MBOAT1 XPO7 DDN UBASH3B PRDM1 KCNIP2 PLXNB1 KLF7 RNF187 GATA4 BCO2 CYRIB ENDOD1 MATK FBXO31 SERPINA6 TRIM44 FCHSD1 GREP1 SH3RF3 FZD9 NEIL3 PPP1R13B TC2N NRM SLC35B1 BAHCC1 INSL6 CDC42 SV2B CARS1 TAFA1 FAM184A SERPINB7 DNMT1 OXR1 ULK4 TTC38 PLPP2 PRDM16 ZC3HC1 EVPLL LMTK1 KATNIP SCP2 MAST1 RTP5 GOSR2 MYO18B MFN2 PTPN23 CEP43 OR5I1 GARNL3 NHP2 RASSF6 CXCR5 PARD3 EHMT2 COL23A1 ELAVL4 MOGS CAMKK2 SLC3A2 APBB2 RBFOX1 CDK5RAP2 LDHB TENM4 NACA2 TPP2 KSR2 CBFA2T3 HERPUD2 GRID2IP ANK3 TUB ANKRD6 NUP54 DAB2 RDX CHD1
Column: 41398_2024_3094_MOESM1_ESM.xlsx-Suppl_Table_3-Unnamed_10

Genes (191): TC2N HS3ST2 PTPN23 APBB2 IL23R FBXO31 ENDOD1 TAF4 LDHB MAPT HSPG2 TGFB2 ZBTB47 VAV2 CDK5RAP2 CYP19A1 ALOX15B ZHX2 MFN2 WDR88 ANKRD6 PLEKHA7 PRDM13 CPLX4 KIAA1549L MALL MYO18B CHD1 CLDN7 NOVA2 GNS NCOR2 NUP54 HLA-DOA PRDM1 DAB2 NRM LHX2 NANOS1 EXD3 ITPKB PTCHD4 ADGRA1 INSL6 POLR2H ADAP1 RWDD3 LAMC3 NEK2 ERG CEP43 CARD11 TPP2 SH3RF3 COMMD10 FCHSD1 NFIC TMEM38B SAP30L TENM4 TUB WDR33 PPP1R13B SDC1 DIS3L2 KRTAP24-1 DENND1A ARPP21 PODN PSMD14 PLXNB1 DDN NTRK2 HPCAL1 EXOC4 KANSL3 BCO2 KSR2 TSPEAR DHDH DEFA6 C20orf204 GIGYF1 MAPKAPK5 DCUN1D1 BCL11B LGR4 PARD3 NRXN1 IHH TRAPPC9 XPO7 EVPLL EPB41L1 ATG10 SLC35H1 MEF2D CARMIL3 PPP5C ZMIZ1 KIRREL2 RAI14 SLC3A2 CACNA1G STIP1 TMEM135 CARS1 GREP1 PTPRN2 MRPS27 VPS53 GLI2 NHP2 PRR15L NUP85 CABP7 RASSF6 CDC42 HDAC4 TRIM62 TMEM150B RGL3 HIGD1C TGM6 SELL CIMIP2C IL15 XYLT2 MYH3 TTC38 CBFA2T3 NGF ZNF521 MATR3 CISH DYRK3 TAFA1 ATP1B1 COL23A1 CDH4 SCP2 RGS12 POU2F3 DCC C12orf76 NTM BCL9 DLG2 MOGS TCTN1 NRP1 STK25 NACA2 HNRNPUL1 CEP112 CD59 FMO4 KLF7 FAM184A TGIF1 ZNF562 FPGS MACF1 TBCD OSBPL3 TELO2 RPH3AL NXN RDX KHDRBS3 ELAVL4 PCSK6 ULK4 SERPINA6 CYP7B1 EHMT2 SPMIP2 GMCL1 CCSER2 CAMKK2 SERPINA10 SLC35B1 PLA2G4D CPNE2 GNG7 ZNF219 ACSL6 STAT1 CDK10 NEIL3 ZNF414
Column: 41398_2024_3094_MOESM1_ESM.xlsx-Suppl_Table_5-Unnamed_10

Genes (321): TRAIP NRXN3 MYO18B AVIL KLF7 ADAMTS2 TAF6L ASL LDHAL6A GALNS ZNF260 TLR3 PKNOX2 HDAC10 SASH1 DEFB132 ZMAT2 NACA2 CLIP1 SLX4 ARFGAP2 UBASH3B FHDC1 CHN1 IKZF2 GCNT3 CTNND2 GCNT1 NRXN1 STPG1 SERPINB9 RGS12 SLC35F3 CEBPB MYOZ3 MATK APC2 PCNX3 TAS2R5 SRL XRCC5 SYNE1 PRSS53 ELAVL4 SPMIP2 GP6 CLMB RBFOX1 AK4 MTMR11 MFN2 TMEM63B SPMAP2L PTGIR CLDN7 GATA3 PRDM13 TSLIG3A VIPR2 TAFA1 MAPK4 OTULIN CHTOP NOVA2 PAPPA KRT3 SNAP23 CNNM3 AHNAK IMMP2L GLCCI1 KLF13 PTPRN2 PYGL MRPS27 TTBK1 SLC22A31 PSMF1 COMMD9 CRTC3 ZNF792 TGIF1 GATA4 DUSP11 SH3RF3 KCNIP2 EHMT2 KSR2 DIS3L2 FUBP1 CEP112 TRIM44 CTPS1 COL23A1 MALL RTP4 LYPD1 NFIA PPAN-P2RY11 SAP30 DAB2 ADGRA1 CELF5 PPM1M SACK1F AMN NRXN2 MCUB LTBP2 KIF7 CCND3 ACTN4 CIMIP2A NSMCE1 BCL11B CHORDC1 FBXL17 ADAM12 SLC2A8 ZNF219 NXN ZNHIT6 KIFC1 RPS6KA2 HS3ST2 POLE SCNN1B POLR3H FOXK1 KIRREL2 FAM178B MAP3K3 ZMIZ2 REEP3 TSPAN12 PABPC4L TBC1D4 FAM184A ATP1B1 RERE RAB3C TRAPPC9 LETM1 CDK5RAP2 IHH EPHA10 NIPA2 ZNF521 BSN TAF4 SGCD APBB2 MAPT ZC3HC1 RPL39L ZNF776 ARB2A DCC CUX2 LAMC3 SCUBE1 LDHB SLC3A2 PSMD14 NPNT AP2A1 NCLN CDC42 AEBP2 SLC35B1 ABCC2 JPH3 SERPINA6 FMO1 STIP1 MAD1L1 CPNE2 MYH3 TMEM192 BHLHE40 USP47 VMO1 WDR54 UBR4 POU2AF1 MTUS2 NEBL ANP32E TSC2 ALOX15B MYO1D PLXNB1 ZNF562 MYO16 MOGS SLC45A4 EDNRA TTC38 KHDRBS3 ZEB2 FURIN FGFRL1 NANOS1 FAM20C PTPN23 ARRDC2 USP15 ZNF366 NEIL3 SPC24 FAIM2 HDAC4 DDRGK1 ERBB2 LHFPL3 SORBS1 DNAJC5 GALNT16 TMEM150A BCAS4 OR6C4 TMEM268 OXR1 PCGF3 LZTR1 TNXB FGF4 NFIC CAMKK2 GNG7 PCSK6 NAGPA NCAN KAT6B RASSF6 STAT1 TBC1D16 PRKN ACAD8 HHIPL1 FREM2 LHX2 EGFL7 EXOC6B DHDH ART1 XYLT2 KIAA1549L CPLX4 COMMD10 NSUN2 TCTN1 TSHR ACSL6 OTOP2 CXCR5 ERG TPP2 SURF2 DLD GLI3 CHCHD5 MLLT3 VPS53 PCNX2 DTNB TRRAP CBFA2T3 BLOC1S3 ATOSA MACF1 ZNF148 DNAJC21 EVPLL BACH2 EPHX1 NFAT5 EXD3 XPO7 OR5I1 RTP5 RNF121 MYO3B SAR1A GMCL1 RXRA MTMR14 TSPEAR IPO13 ZNF778 GRID2IP GSTA3 RHOQ HMG20B RGS7 GLDC KIF26B RHOH GNS CDK10 ARK2C CPLX2 NEURL3 PTCHD4 ALKBH5 CACNA1G SHISAL1 PRKCA CYP1B1 CLPTM1 CCNG2 CARD11 ADD2 C14orf180 CKM USP48 NUP54 SLC44A3 DIP2C CIT DAB1
Column: 41398_2024_3094_MOESM1_ESM.xlsx-Suppl_Table_7-Unnamed_11

Paper: PMC11415363
